Gene lists read by software from the paper's tables and supplementary files (Rummagene). Names were converted to human gene symbols, whatever the organism studied; row order is not kept.

Genes (8): SERBP1, AKT3, SIRT1, FGF11, NDP, TRPC1, SOX6, MAPK6
Column: fmed-08-714958.nxml--Unnamed_4
Caption: of circRNAs in DKD have just begun to be increasing in recent 2 years (**Table 3**)  Summary of candidate circRNAs as therapeutic targets in diabetic kidney disease (DKD)TGF-β1TGFβRIFGF11ERBB3/NF-κB/MMP-2HMGB1/TLR4/NF-κB pathwayBach1AKT3E-cadherinNDAnxa2SOX6SERBP1MAPK6SIRT1TRPC1

Paper: PMC8481637
